Paper: PMC4144801
Gene lists read by software from the paper's tables and supplementary files (Rummagene). Names were converted to human gene symbols, whatever the organism studied; row order is not kept.

Column: pone.0104496.s008.pdf-0-Gene
Caption: Project (Phase I, Oct 2012), none of them lied in the linkage critical region (**Table S4**)  81 SNVs identified in exome sequencing analysis that were shared in two DDD cases, absent in two unaffected controls, and not present in 1000 Genome Project (Oct 2012). (PDF)  Click here for additional data file
Genes (27): ZACN CDH8 TAS2R43 SCYL2 ZFYVE9 SHMT2 PRIM1 PSMC1 HELB ZNF532 CHRNA5 LIMA1 DOK6 KNL1 INSL5 GRK1 BCL11B SLC25A47 ADNP2 ZC3H7A SNX19 OAF LRP1 NUP107 MMP15 GOSR2 ATG2B

Column: pone.0104496.s008.pdf-0-Gene_1
Genes (14): ASL COBL FAT4 URGCP POM121 TJP2 NKX2-6 NECTIN3 SPATA31E1 SHPRH MTSS1 SLC6A7 BLK FYCO1

Column: pone.0104496.s008.pdf-1-AC00441_0_1
Genes (12): PREPL VIT DHX35 LENG9 CCT8L2 SOS1 ZNF493 NAT14 LILRB5 ZNF429 HNF4A CACTIN
